Source: Rummagene, which extracts columns of genes from supplementary tables. Genes are given as human symbols even where the study used another organism, and not in the table's order.

Genes (5): PTX3, GNG5, ETS2, HRAS, LBR
Column: mmc1.docx-0-Gene_name

Genes (20): STARD4, LSS, HMGCR, PEMT, CDADC1, FDFT1, MSMO1, ACAT2, SERPINB1, MAPK11, FGF23, AACS, UCHL3, SREBF2, PLCB4, RPS26, SQLE, MYH11, STOM, CYP51A1
Column: mmc1.docx-3-gene_name

Paper: PMC10907858
